Paper: PMC3693956
Gene lists read by software from the paper's tables and supplementary files (Rummagene). Names were converted to human gene symbols, whatever the organism studied; row order is not kept.

Column: pone.0067245.s003.docx-0-Code
Caption: [45]–[48], but we modified the Opportunist category to reflect our focus on invasive species (**Table S2**)  Functional group classification of New Caledonian ants, modified from the more general scheme described by Andersen (1995a). (DOCX)  Click here for additional data file
Genes (6): PPP1R3A, ART4, CCS, ERMAP, CTSG, TCOF1
